Paper: PMC12835032
Gene lists read by software from the paper's tables and supplementary files (Rummagene). Names were converted to human gene symbols, whatever the organism studied; row order is not kept.

Column: 41598_2025_Article_33274.nxml-Table_2-Degree
Genes (20): AKT1, ALB, BCL2, CASP3, CCL2, EGFR, HSP90AA1, ICAM1, IFNG, IL1A, IL1B, IL2, IL6, MMP9, PPARG, SRC, STAT3, TGFB1, TNF, TP53

Column: 41598_2025_Article_33274.nxml-Table_2-Betweenness_centrality
Genes (20): AKT1, ALB, BCL2, CASP3, CCL2, CYCS, EGFR, HSP90AA1, IFNG, IL1B, IL6, NOS2, NOS3, PPARG, SOD1, SRC, STAT3, TGFB1, TNF, TP53

Column: 41598_2025_Article_33274.nxml-Table_2-Closeness_centrality
Genes (20): AKT1, ALB, BCL2, CASP3, CCL2, EGFR, HSP90AA1, ICAM1, IFNG, IGF1, IL1A, IL1B, IL6, MMP9, PPARG, SRC, STAT3, TGFB1, TNF, TP53
